Paper: PMC9536645 (part 2 of 15)
Gene lists read by software from the paper's tables and supplementary files (Rummagene). Names were converted to human gene symbols, whatever the organism studied; row order is not kept.

Column: ppat.1010867.s017.xlsx-S7_File_sheet_B-Upstream_Regulator
Caption: and 4 dpi showed a negative z-score for tocilizumab (Fig 4C, Biological drug; and **S7 File**)  Upstream Regulator annotations enriched in DEG lists.(XLSX)  Click here for additional data file
Genes (2095): AATF, ABCA4, ABCB4, ABCB7, ABCG1, ABL1, ABL2, ACAN, ACE, ACE2, ACKR2, ACKR3, ACO1, ACOD1, ACP1, ACSL4, ACSL5, ACTB, ACTL6A, ACTN4, ACVR1, ACVR1C, ACVRL1, ADA, ADAM10, ADAM12, ADAM15, ADAM8, ADAMTS12, ADAMTS18, ADCY2, ADCY7, ADCYAP1, ADCYAP1R1, ADGRF5, ADIPOQ, ADORA2A, ADORA2B, ADORA3, ADRA1A, ADRA1B, ADRA1D, ADTRP, AGA, AGER, AGT, AHI1, AHNAK, AHR, AIM2, AIMP1, AIP, AIRE, AKAP12, AKAP8, AKIRIN2, AKR1B1, AKT1, AKT2, ALB, ALDH1A1, ALDH1A2, ALDH2, ALOX15, ALOX5, AMBN, AMBRA1, AMER1, ANG, ANGPT1, ANGPT2, ANKRD17, ANKRD42, ANTXR1, ANXA2, ANXA5, ANXA7, APBA3, APBB1, APC, APCS, APOA1, APOC1, APOC2, APOE, APOH, APP, AQP11, AQP3, AQP4, AR, AREG, ARF1, ARF6, ARHGAP21, ARHGEF1, ARHGEF2, ARID2, ARID3B, ARID5A, ARL16, ARL5B, ARMC10, ARNT, ARRB1, ARRB2, ASB7, ASNS, ASS1, ATAD2, ATF1, ATF2, ATF3, ATF4, ATF7, ATG16L1, ATG5, ATG7, ATIC, ATM, ATN1, ATP1B1, ATP1B3, ATP2B2, ATP6V0D2, ATP8A2, ATXN3, AURKA, AURKAIP1, AXIN1, AZGP1, AZI2, B4GALNT1, B4GALT6, BACH1, BACH2, BAG1, BAG2, BAG6, BAK1, BANP, BAP1, BAX, BCAP31, BCHE, BCL10, BCL11B, BCL2, BCL2L1, BCL2L11, BCL2L14, BCL3, BCL6, BCOR, BDNF, BGLAP, BGN, BHLHA15, BHLHE40, BICC1, BICD2, BID, BIRC2, BIRC3, BLACAT1, BLM, BLTP3A, BLVRA, BMAL1, BMI1, BMP10, BMP6, BMP7, BMX, BNIP3L, BPI, BPIFA1, BRAF, BRCA1, BRCA2, BRD2, BRD4, BRD7, BRIP1, BSCL2, BSG, BSN, BTK, BTNL2, BTRC, C1QA, C1QBP, C1QL3, C1orf35, C3, C3AR1, C5, C5AR1, C9orf72, CABLES1, CACNA1A, CACNA2D1, CACTIN, CALCA, CALCOCO1, CALCRL, CALHM6, CAMK2D, CAMK4, CAMKK2, CAMP, CAPN3, CARD11, CARD9, CARF, CARM1, CASP1, CASP2, CASP3, CASP4, CASP8, CASR, CAT, CAV1, CAV3, CAVIN1, CBFB, CBL, CBLB, CBLC, CBX3, CBX5, CBX7, CC2D1A, CCDC134, CCDC47, CCDC62, CCDC88B, CCDC88C, CCL11, CCL18, CCL19, CCL2, CCL21, CCL3, CCL3L3, CCL4, CCL5, CCN1, CCN2, CCN5, CCN6, CCND1, CCND2, CCND3, CCNE1, CCNI, CCNT1, CCR1, CCR2, CCR5, CCR6, CD14, CD163, CD19, CD200R1, CD209, CD226, CD24, CD244, CD247, CD27, CD274, CD28, CD33, CD36, CD38, CD4, CD40, CD40LG, CD44, CD46, CD47, CD48, CD5, CD5L, CD6, CD69, CD7, CD80, CD86, CD8A, CD9, CD96, CDC25B, CDC27, CDC42, CDC42BPB, CDC45, CDC73, CDH1, CDH13, CDK1, CDK19, CDK2, CDK20, CDK4, CDKN1A, CDKN1B, CDKN2A, CDT1, CDX1, CDX2, CEACAM3, CEBPA, CEBPB, CEBPD, CEBPE, CELA2A, CERK, CFD, CFI, CFLAR, CFTR, CGAS, CHADL, CHD1, CHEK1, CHEK2, CHFR, CHI3L1, CHKA, CHUK, CIC, CIDEC, CINP, CIP2A, CISH, CITED2, CKAP2L, CKS1B, CLCF1, CLCN5, CLDN2, CLDN7, CLEC10A, CLEC12A, CLEC14A, CLEC2A, CLEC4E, CLEC4G, CLEC4M, CLEC7A, CLIC4, CLK1, CLK4, CLOCK, CLU, CMKLR1, CMTM4, CMTM6, CNOT3, CNOT7, CNOT9, CNR1, CNR2, CNTF, COL18A1, COL1A1, COL1A2, COL4A3, COMMD1, COP1, COPS5, CORT, CR1, CR1L, CRBN, CREB1, CREBBP, CRKL, CRP, CRTAM, CRTAP, CRTC1, CRY1, CRY2, CRYAB, CSDE1, CSF1, CSF1R, CSF2, CSF3, CSK, CSNK1A1, CSNK2B, CSRP3, CTBP1, CTCF, CTLA4, CTNNB1, CTNNBIP1, CTSB, CTSG, CTSS, CTTN, CUL1, CUL9, CUX1, CX3CL1, CXCL10, CXCL12, CXCL16, CXCL17, CXCL2, CXCL3, CXCL9, CXCR3, CXCR4, CXCR6, CXXC1, CXXC4, CYB561A3, CYBA, CYBB, CYLD, CYP19A1, CYP1A1, CYP1A2, CYP1B1, CYP27B1, CYP2E1, DACT3, DAPK3, DAXX, DCAF1, DCN, DCTN4, DCX, DDIT3, DDIT4, DDX17, DDX3X, DEFB114, DEPTOR, DGAT1, DGKZ, DHX15, DHX58, DHX8, DHX9, DIABLO, DICER1, DIO3, DIXDC1, DKK1, DLG1, DLL4, DMD, DNAH8, DNAJB4, DNAJB6, DNASE1L3, DNASE2, DNM2, DNMT1, DNMT3A, DNMT3B, DOCK8, DOK2, DPH5, DPP4, DRAP1, DRD2, DRD5, DSCAM, DSCAML1, DTX1, DUSP1, DUSP10, DUSP11, DUSP4, DUSP9, DYNLL1, DYNLRB1, DYRK1A, DYSF, E2F1, E2F2, E2F3, E2F4, E2F5, E2F6, E2F7, E2F8, EAF2, EBF1, EBF3, EBF4, EBI3, ECSIT, ECT2, EDN1, EEF2, EFHD2, EFNA1, EFNA2, EFNA3, EFNA4, EFNA5, EGF, EGFR, EGLN1, EGR1, EGR2, EGR4, EHF, EIF2AK2, EIF2AK3, EIF2S1, EIF3E, EIF3I, EIF3M, EIF4E, EIF4EBP1, EIF4EBP2, EIF4G1, ELAVL1, ELK1, ELL, ELOA, ELOVL3, EMC2, EMC6, ENAH, ENG, ENPP7, ENTPD1, ENTPD2, EOGT, EOMES, EP300, EP400, EPAS1, EPCAM, EPHB6, EPHX2, EPO, EPOR, ERBB2, ERBB3, ERBB4, ERBIN, EREG, ERG, ERRFI1, ERVW-1, ESR1, ESR2, ESRRA, ESRRB, ESRRG, ETS1, ETS2, ETV3, ETV5, EWSR1, EYA4, EZH1, EZH2, EZR, F10, F2, F2R, F2RL1, F3, F7, FABP4, FADD, FAM3B, FANCA, FANCC, FANCD2, FAS, FASLG, FAU, FBXL17, FBXL5, FBXL7, FBXO32, FBXO42, FBXO44, FBXW7, FCER1A, FCER1G, FCER2, FCGR1A, FCGR2A, FCGR2B, FCMR, FDX2, FDXR, FECH, FEM1A, FGF1, FGF10, FGF12, FGF18, FGF19, FGF2, FGF7, FGFR1, FGFR3, FGFR4, FGR, FH, FKBP10, FKBP4, FKBPL, FLI1, FLII, FLOT1, FLT1, FLT3, FLT3LG, FMR1, FN1, FOS, FOSB, FOSL1, FOSL2, FOXA1, FOXA2, FOXF1, FOXG1, FOXK2, FOXL2, FOXM1, FOXO1, FOXO3, FOXO4, FOXP1, FOXP3, FPR2, FRMD8, FSCN1, FSTL1, FSTL3, FTH1, FTL, FTMT, FTO, FUBP1, FUS, FUT7, FXYD1, FYN, FZD7, FZD9, FZR1, GAB1, GAB2, GABARAPL1, GABARAPL2, GABPA, GAD2, GADD45G, GAL3ST1, GAPDH, GAS2L3, GAS6, GAST, GATA1, GATA2, GATA3, GATA4, GATAD2B, GCH1, GDF10, GDF15, GDNF, GFI1, GHR, GHRHR, GIP, GJA1, GLI1, GLI2, GLI3, GLIPR1, GLIS2, GMFG, GMNN, GNA14, GNA15, GNAI2, GNAI3, GNAQ, GNAS, GNAZ, GNB1, GNB2, GNB5, GNL1, GNL2, GNL3, GNLY, GON4L, GPBAR1, GPC3, GPD1, GPER1, GPLD1, GPNMB, GPR132, GPR18, GPR65, GPRASP1, GPRC5A, GPS2, GPX1, GRHL2, GRID2, GRIN2A, GRIN3A, GRM5, GRN, GRP, GRPR, GSE1, GSK3A, GSK3B, GSN, GSTK1, GSTO1, GTF2I, GTPBP4, GUCA2B, GUCY2C, H1-2, H1-6, H2AZ1, H2BC21, HASPIN, HAVCR1, HAVCR2, HBB, HBP1, HCAR2, HCK, HCN1, HDAC1, HDAC11, HDAC2, HDAC3, HDAC4, HDAC6, HDAC7, HDAC8, HDLBP, HECTD3, HERC5, HEXIM1, HGF, HIC1, HIF1A, HIF1AN, HIF3A, HLA-A, HLA-B, HLA-DPB1, HLA-DRB1, HLA-E, HLX, HMG20A, HMG20B, HMGA1, HMGB1, HMGB2, HMGXB4, HMOX1, HNF1A, HNF1B, HNF4A, HNRNPA0, HNRNPA2B1, HNRNPAB, HNRNPK, HNRNPR, HNRNPU, HOOK3, HOXA4, HOXA9, HOXB13, HOXB4, HOXD10, HOXD3, HPSE, HRAS, HRG, HRH3, HSD11B1, HSD17B10, HSD17B12, HSF1, HSP90AA1, HSP90B1, HSPA5, HSPA9, HSPB1, HSPD1, HSPG2, HTATIP2, HTT, HUWE1, HVCN1, HYAL1, IAPP, ICAM1, ICOS, ID1, ID2, ID3, IFI16, IFIH1, IFIT1, IFIT2, IFNA10, IFNA14, IFNA16, IFNA17, IFNA2, IFNA21, IFNA4, IFNA5, IFNA6, IFNA7, IFNA8, IFNAR1, IFNAR2, IFNB1, IFNE, IFNG, IFNGR1, IFNGR2, IFNK, IFNL1, IFNL2, IFNL3, IFNL4, IFNLR1, IFNW1, IGF1, IGF2, IGFBP2, IGFBP3, IGFBP5, IGFBP7, IHH, IKBKB, IKBKE, IKBKG, IKZF1, IKZF2, IKZF3, IL10, IL10RA, IL10RB, IL11RA, IL12A, IL12B, IL12RB1, IL13, IL15, IL17A, IL17C, IL17F, IL17RA, IL18, IL18R1, IL19, IL1A, IL1B, IL1RAP, IL1RN, IL2, IL20, IL21, IL22, IL22RA2, IL23A, IL24, IL27, IL27RA, IL2RA, IL2RG, IL3, IL31, IL32, IL33, IL33R, IL34, IL36A, IL36B, IL36G, IL37, IL4, IL5, IL6, IL6R, IL6ST, IL7, IL9, IL9R, ILF3, ING3, ING4, INHA, INHBA, INHBB, INPP5D, INS, INSIG1, INSR, IPMK, IQGAP1, IQGAP2, IRAK1, IRAK2, IRAK3, IRAK4, IREB2, IRF1, IRF2, IRF3, IRF4, IRF5, IRF6, IRF7, IRF8, IRF9, IRGM, IRS1, IRS2, IRX1, IRX5, ISCU, ISG15, ISX, ITCH, ITGA11, ITGA5, ITGA9, ITGAE, ITGAM, ITGAV, ITGAX, ITGB1, ITGB2, ITGB3, ITGB4, ITGB7, ITK, ITPR2, JADE1, JAG1, JAG2, JAK1, JAK2, JAK3, JARID2, JUN, JUNB, JUND, KAT2A, KAT2B, KAT5, KCNE3, KCNJ10, KCNJ12, KCNK13, KDM1A, KDM2B, KDM3A, KDM3B, KDM4A, KDM5A, KDM5B, KDM8, KDR, KEAP1, KHDRBS2, KIF4A, KIT, KITLG, KL, KLF10, KLF11, KLF2, KLF3, KLF4, KLF5, KLF6, KLF7, KLF8, KLHL17, KLHL22, KLKB1, KLRB1, KLRD1, KMT2E, KPNA1, KPNA2, KRAS, KRT10, KRT14, KRT17, KY, L2HGDH, LAIR1, LAMA5, LAMP1, LATS1, LATS2, LAX1, LBP, LCK, LCN2, LCOR, LDB1, LDLR, LECT2, LEF1, LEP, LEPR, LGALS1, LGALS3, LGALS3BP, LGALS8, LGALS9, LGR4, LIF, LILRA3, LIMA1, LIN28A, LIN9, LIPE, LIPG, LITAF, LLGL2, LMNA, LMNB1, LMO2, LPA, LPL, LRAT, LRBA, LRP1, LRP6, LRPAP1, LRRC8A, LRRC8E, LSM1, LTA, LTF, LUM, LY6D, LY6E, LY96, LYN, LYST, MACROH2A1, MAFB, MAFG, MAGED1, MAOA, MAOB, MAP1B, MAP2K1, MAP2K2, MAP2K3, MAP2K4, MAP2K6, MAP2K7, MAP3K1, MAP3K14, MAP3K7, MAP3K8, MAPK1, MAPK13, MAPK14, MAPK3, MAPK7, MAPK8, MAPK8IP1, MAPK9, MAPKAP1, MAPKAPK2, MAPT, MARCHF2, MARK1, MAT2A, MAT2B, MAVS, MAX, MBD2, MBP, MC3R, MCF2, MDK, MDM2, MECP2, MED1, MED13L, MED14, MED6, MEF2A, MEF2C, MEF2D, MEIS2, MEMO1, MEOX2, MERTK, MET, METTL3, MEX3A, MFAP5, MFN1, MGAT5, MICU1, MID2, MIF, MITF, MKI67, MKNK2, MLC1, MLST8, MLYCD, MMD, MMP1, MMP12, MMP13, MMP2, MMP3, MMP8, MMP9, MOG, MOS, MOV10, MOV10L1, MRC1, MRE11, MRGPRX2, MRTFA, MSC, MSR1, MSRA, MST1, MST1R, MTA1, MTBP, MTDH, MTF1, MTOR, MTPN, MUC1, MUC4, MUCL1, MXD1, MXI1, MYB, MYBL2, MYC, MYCN, MYD88, MYF6, MYH6, MYL2, MYOC, MYOD1, N4BP1, NAE1, NAMPT, NASP, NBEAL2, NCAM1, NCF1, NCF4, NCK1, NCOA1, NCOA2, NCOA3, NCOR1, NCOR2, NCR1, NCR2, NCR3, NCSTN, NDN, NDUFA13, NDUFV1, NEDD9, NEIL2, NELFA, NELFCD, NET1, NEUROG1, NF2, NFAT5, NFATC1, NFATC2, NFATC3, NFATC4, NFE2L2, NFIL3, NFIX, NFKB1, NFKB2, NFKBIA, NFKBIB, NFKBID, NFKBIE, NFKBIL1, NFKBIZ, NFYA, NFYB, NFYC, NGF, NGFR, NGLY1, NHERF2, NIBAN2, NKRF, NKX2-1, NKX2-3, NKX3-1, NLRC5, NLRP11, NLRP12, NLRP3, NLRX1, NME1, NMRAL1, NMU, NOC3L, NOD2, NODAL, NONO, NOP58, NOS1, NOS2, NOS3, NOSTRIN, NOTCH1, NOTCH3, NOX4, NOX5, NPAS2, NPC1, NPC2, NPLOC4, NPM1, NPPA, NPR1, NPY, NQO1, NR0B2, NR1H2, NR1H3, NR1H4, NR1I2, NR2C2, NR3C1, NR3C2, NR4A1, NR4A2, NR5A2, NRAS, NRF1, NRG1, NRIP1, NRP2, NRXN1, NRXN2, NSMCE3, NSUN6, NTNG1, NTRK1, NTRK2, NTSR1, NUAK1, NUBP1, NUCLEOLIN, NUPR1, OASL, OCLN, ODC1, OGA, OGG1, OGT, OLA1, ONECUT2, OPRD1, OPRL1, OPRM1, ORAI1, ORC3, ORC4, ORMDL3, OSM, OSMR, OSTM1, OTUB1, OVGP1, P2RX7, P2RY2, P2RY4, P2RY6, PA2G4, PABIR1, PADI4, PAEP, PAF1, PAK1, PAK2, PARP1, PARP14, PARP9, PARPBP, PAX3, PAX5, PAX6, PBX2, PCBP2, PCDH11Y, PCGF2, PCLAF, PCM1, PCYT1A, PDCD1, PDCD4, PDE1A, PDE3A, PDE3B, PDE4A, PDE4B, PDE6B, PDGFB, PDHA1, PDLIM2, PDPK1, PEBP1, PECAM1, PELI1, PEMT, PER1, PER2, PES1, PF4, PFKP, PGF, PGLYRP4, PGR, PHB2, PIAS1, PIAS2, PIAS4, PIK3CA, PIK3CD, PIK3CG, PIK3R1, PIK3R2, PILRB, PIM1, PIM2, PIM3, PIMREG, PIN1, PINK1, PIP5K1C, PIWIL2, PKD1, PKM, PKNOX1, PLA2G2D, PLA2G2E, PLA2G4A, PLA2G7, PLAAT4, PLAC1, PLAC8, PLAGL1, PLAT, PLAU, PLAUR, PLCB3, PLCE1, PLCG1, PLCG2, PLD4, PLG, PLIN2, PLIN5, PLK1, PLK2, PLK4, PLP1, PLRG1, PLSCR1, PMEPA1, PML, PMS2, PNN, PNPLA2, PNPT1, POLD4, POLDIP3, POLK, POLR2M, POMC, PON1, PON2, PORCN, POU2AF1, POU2F1, POU2F2, POU5F1, PPARA, PPARD, PPARG, PPARGC1A, PPIB, PPIF, PPP1CC, PPP1R13L, PPP1R3A, PPP2CA, PPP2R3A, PPP2R5C, PPP3CA, PPP3CC, PPP3R1, PPP4C, PPP5C, PPRC1, PPT1, PRCC, PRDM1, PRDM16, PRDM2, PRDM4, PRDX2, PRDX6, PRF1, PRKAA1, PRKAA2, PRKACA, PRKCA, PRKCD, PRKCE, PRKCI, PRKCQ, PRKD1, PRKDC, PRKG1, PRKN, PRL, PRMT1, PRMT2, PRMT5, PRNP, PROC, PROCR, PROKR1, PRPF4, PRR13, PRTN3, PSEN1, PSEN2, PSMA7, PSMB11, PSMB8, PSMB9, PSMD14, PSME3, PTAFR, PTEN, PTGDR, PTGER2, PTGER4, PTGES, PTGES2, PTGS1, PTGS2, PTH, PTH1R, PTHLH, PTK2, PTOV1, PTP4A1, PTPN1, PTPN11, PTPN12, PTPN3, PTPN6, PTPRC, PTPRJ, PTPRU, PTTG1, PTX3, PUF60, PURA, PYCARD, PYHIN1, RAB10, RAB7B, RABGEF1, RABL6, RAC1, RAC3, RACK1, RAD51C, RAF1, RAG1, RAG2, RALA, RALB, RAP1A, RAP1B, RAP1GDS1, RAPGEF3, RAPGEF4, RARA, RARRES2, RASGRF2, RASSF1, RASSF7, RASSF8, RB1, RB1CC1, RBBP4, RBCK1, RBL1, RBL2, RBM14, RBMS1, RBP3, RBP4, RBPJ, RBX1, RC3H1, RCAN1, RCC1, RCE1, RCOR1, RDH8, REL, RELA, RELB, RET, RETN, RETNLB, REV1, RGMB, RGS10, RGS2, RGS3, RGS9BP, RHO, RHOA, RHOC, RHOH, RICTOR, RIDA, RIGI, RIPK1, RIPK2, RNASE1, RNASE2, RNASEH2A, RNASEH2B, RNASEL, RNF111, RNF122, RNF125, RNF138, RNF152, RNF187, RNF19B, RNF2, RNF216, RNF31, RNF41, ROBO3, ROR1, ROR2, RORA, RORC, RPL13A, RPL21, RPL23A, RPLP0, RPRD1B, RPS15, RPS20, RPS6KA3, RPS6KA5, RPS6KB1, RPS6KB2, RPS9, RPSA, RPTOR, RRP1B, RSL1D1, RUBCN, RUNX1, RUNX2, RUNX3, RUVBL1, RXRA, RXRB, S100A11, S100A4, S100A6, S100A8, S100A9, S100B, S100P, S1PR1, S1PR2, SAA1, SAFB, SAMHD1, SAMSN1, SARM1, SASH1, SAT1, SATB1, SATB2, SAV1, SCARB1, SCD, SCGB3A2, SCML2, SDHA, SECISBP2, SELL, SELP, SELPLG, SEMA7A, SENP2, SENP3, SEPHS1, SERPINA4, SERPINC1, SERPINE2, SERPINF1, SERPING1, SETD7, SFN, SFRP1, SFRP4, SFRP5, SFTPA1, SGK1, SGPL1, SH2B1, SH2B3, SH2D1B, SH2D5, SH3KBP1, SH3RF1, SHARPIN, SHC1, SHCBP1, SHH, SIDT1, SIKE1, SIRPA, SIRT1, SIRT4, SIRT6, SKP2, SLAMF1, SLAMF6, SLC15A4, SLC16A2, SLC17A7, SLC19A1, SLC22A5, SLC25A12, SLC25A13, SLC25A5, SLC39A8, SLC40A1, SLC5A8, SLC6A1, SLC7A8, SLC9A3, SLC9A9, SLFN11, SLPI, SMAD2, SMAD3, SMAD4, SMAD6, SMAD7, SMAD9, SMAP2, SMARCA1, SMARCA2, SMARCA4, SMARCA5, SMARCB1, SMARCC2, SMARCE1, SMC3, SMOC2, SMPD1, SMYD3, SMYD5, SNAI1, SNAI2, SNAP91, SNAPIN, SNCA, SNED1, SNRK, SNW1, SOCS1, SOCS3, SOCS6, SOD1, SOD2, SORT1, SOX1, SOX11, SOX14, SOX2, SOX3, SOX4, SOX6, SOX7, SP1, SP110, SP2, SP3, SP4, SPARC, SPDEF, SPHK1, SPHK2, SPI1, SPINT1, SPP1, SPRY1, SPRY2, SQSTM1, SRC, SRD5A1, SRF, SRGAP1, SRGN, SRSF1, SRSF2, SRSF3, ST14, ST6GALNAC1, ST8SIA1, STAP2, STAT1, STAT2, STAT3, STAT4, STAT5A, STAT6, STEAP3, STING1, STK11, STK3, STK38, STK40, STRAP, STS, STUB1, STX11, STX2, SULF1, SULF2, SULT2B1, SUMO1, SUMO2, SUMO3, SUPT16H, SUPT20H, SUPT5H, SUV39H1, SYK, SYN1, SYN2, SYVN1, TAB1, TAC1, TAC4, TACR1, TAF4, TANK, TAP1, TAPBP, TARDBP, TASL, TASP1, TAX1BP1, TBK1, TBX2, TBX20, TBX21, TBX5, TBXT, TCF12, TCF20, TCF3, TCF4, TCF7L2, TCL1A, TCOF1, TEAD1, TEAD2, TEAD4, TEK, TENM1, TERF2IP, TERT, TET2, TF, TFAP2A, TFAP2C, TFAP2D, TFAP4, TFDP1, TFEB, TFF2, TFPI, TFPI2, TFRC, TGFA, TGFB1, TGFB1I1, TGFB2, TGFB3, TGFBR1, TGFBR2, TGIF2LX, TGM2, THBS1, THBS4, THPO, THRA, THRB, TICAM1, TICAM2, TIFA, TIMP1, TIMP3, TIRAP, TKFC, TKT, TLR2, TLR3, TLR4, TLR5, TLR6, TLR7, TLR8, TLR9, TMEM208, TMPRSS4, TNC, TNF, TNFAIP3, TNFRSF10A, TNFRSF10B, TNFRSF12A, TNFRSF14, TNFRSF18, TNFRSF1A, TNFRSF1B, TNFRSF25, TNFRSF8, TNFSF10, TNFSF11, TNFSF12, TNFSF13, TNFSF13B, TNFSF14, TNFSF15, TNFSF4, TNIP1, TNK1, TNNI3, TOB1, TOB2, TOLLIP, TONSL, TOX2, TP53, TP63, TP73, TPH1, TPP2, TPPP2, TRA, TRADD, TRAF1, TRAF2, TRAF3, TRAF3IP2, TRAF3IP3, TRAF4, TRAF6, TRAFD1, TRAK2, TRB, TRD, TREM1, TREM2, TREX1, TRG, TRHR, TRIB3, TRIL, TRIM13, TRIM14, TRIM21, TRIM24, TRIM25, TRIM27, TRIM29, TRIM3, TRIM32, TRIM33, TRIM36, TRIM37, TRIM38, TRIM42, TRIM47, TRIM5, TRIM50, TRIM58, TRIM60, TRIM61, TRIM63, TRIM66, TRIM67, TRIM71, TRIM8, TRIM9, TRPS1, TRPV4, TSC1, TSC2, TSC22D3, TSLP, TUFM, TWIST1, TXK, TXN, TXNIP, TYK2, TYMS, TYR, TYROBP, U2AF2, UBA7, UBE2E1, UBE2I, UBE3A, UBE3C, UBQLN2, UCHL1, UCP1, UCP2, UFD1, ULBP1, ULBP2, UNC93B1, UPF2, URGCP, URI1, USF1, USF2, USP12, USP13, USP14, USP18, USP19, USP21, USP22, USP28, USP37, USP7, UXT, VAV1, VAV3, VCAN, VCP, VDR, VEGFA, VEGFB, VHL, VIM, VIP, VIPR1, VLDLR, VSIR, VTCN1, VTN, VWA8, WAPL, WAS, WDFY2, WDR41, WDR83OS, WDTC1, WNT16, WNT2, WNT2B, WNT3A, WNT5A, WNT7B, WT1, WTAP, WTIP, WWP2, WWTR1, XDH, XIAP, XPO7, XRCC2, XRCC6, YAP1, YARS1, YBX1, YBX3, YOD1, YY1, ZAP70, ZBED2, ZBED6, ZBP1, ZBTB10, ZBTB16, ZBTB17, ZBTB20, ZBTB33, ZBTB5, ZBTB7A, ZBTB7B, ZBTB7C, ZBTB8A, ZC3H12A, ZC3H12C, ZC3HAV1, ZCCHC7, ZDHHC1, ZEB2, ZFP36, ZFP90, ZFYVE16, ZMIZ1, ZMIZ2, ZMPSTE24, ZMYND10, ZNF100, ZNF106, ZNF134, ZNF148, ZNF217, ZNF254, ZNF382, ZNF395, ZNF429, ZNF43, ZNF431, ZNF451, ZNF521, ZNF528, ZNF598, ZNF646, ZNF665, ZNF687, ZNF708, ZNF85, ZNF91, ZSCAN4

Column: ppat.1010867.s017.xlsx-S7_File_sheet_C-Upstream_Regulator
Caption: and 4 dpi showed a negative z-score for tocilizumab (Fig 4C, Biological drug; and **S7 File**)  Upstream Regulator annotations enriched in DEG lists.(XLSX)  Click here for additional data file
Genes (1361): ABCA3, ABCA4, ABCB4, ABL1, ABL2, ACE, ACE2, ACKR1, ACKR2, ACKR3, ACOX1, ACSL4, ACTN4, ACVR1B, ACVR2A, ACVRL1, ADA, ADAM10, ADAM15, ADAM8, ADAMTS12, ADAMTS5, ADGRF5, ADIPOQ, ADM, ADORA3, AGER, AGT, AGTR1, AHCY, AHR, AICDA, AIMP1, AIRE, AKNA, AKT1, ALB, ALDH1A2, AMBRA1, ANG, ANGPT1, ANGPT2, ANKRD17, ANO6, ANPEP, ANXA1, ANXA7, AP1M1, AP2M1, APC, APC2, APLNR, APOA1, APOC1, APOE, APP, AR, ARF6, ARHGAP21, ARHGAP31, ARL16, ARL6IP5, ARNT, ASAH1, ASCL5, ASGR1, ATAD3A, ATF3, ATF4, ATF6, ATG5, ATG7, ATP1A1, ATP1B1, ATP1B3, ATP2B2, ATP6AP2, ATP6V0C, ATP7B, ATP8A2, ATXN2, ATXN3, AVP, B2M, B4GALNT1, B4GALNT2, B4GALT6, BAK1, BAX, BCAN, BCL10, BCL2L11, BCL3, BCL6, BCOR, BDNF, BGN, BHLHE40, BHLHE41, BICD2, BID, BIRC2, BIRC3, BLM, BLVRA, BMI1, BMP10, BMP6, BMP7, BMPER, BMX, BPIFA1, BRAF, BRCA1, BRD2, BRD4, BRD7, BSCL2, BSG, BTK, BTNL2, C1QA, C1QTNF1, C3, C3AR1, C5, C7, C9, CALCA, CALR, CAMP, CAPN3, CARD9, CASP8, CASR, CASZ1, CAT, CAV1, CBFB, CBR1, CBX3, CBX7, CCL1, CCL2, CCL21, CCL3, CCL3L3, CCL5, CCL7, CCN1, CCN6, CCND1, CCR1, CCR2, CCR5, CD14, CD2, CD24, CD247, CD28, CD36, CD38, CD40, CD40LG, CD44, CD46, CD5, CD69, CD70, CD80, CD81, CD82, CDC14A, CDC42BPB, CDC73, CDH1, CDK19, CDKN1A, CDKN1B, CDKN2A, CDKN2C, CEACAM1, CEBPA, CEBPB, CEBPE, CELA1, CENPU, CERK, CETP, CFB, CFLAR, CFTR, CGA, CGAS, CHADL, CHMP4C, CHRNA1, CHUK, CIITA, CIP2A, CISH, CITED2, CLCA2, CLCN5, CLDN3, CLDN7, CLEC12A, CLEC14A, CLEC2A, CLOCK, CLTA, CLTB, CLTC, CLU, CLUH, CMTM4, CMTM6, CMTM8, CNOT7, COL10A1, COL18A1, COL1A1, COL4A3, COL5A1, COLEC12, COLQ, COMMD1, COMMD5, COMMD9, COP1, COPA, COPS5, CPB1, CR1L, CRADD, CREB1, CREB3L2, CREBBP, CREM, CRKL, CRP, CRTAP, CSF1, CSF2, CSF3, CST4, CTBP1, CTF1, CTLA4, CTNNAL1, CTNNB1, CTSB, CTSE, CTSG, CTSH, CTSS, CUX1, CX3CL1, CX3CR1, CXCL1, CXCL10, CXCL12, CXCL2, CXCL3, CXCL8, CXCR2, CXCR4, CYBA, CYBB, CYLD, CYP11B1, CYP19A1, DACH1, DAXX, DAZ2, DBP, DBT, DCN, DCTN4, DDIT3, DDR1, DDX3X, DEPTOR, DHX9, DICER1, DLC1, DLK1, DLX1, DNAH8, DNAJB1, DNAJB4, DNASE2, DNM1L, DNM2, DNMT3A, DNMT3B, DOCK8, DPH5, DPP4, DRD2, DST, DUSP1, DUSP11, DUSP16, DUSP2, DYNLRB1, DYSF, E2F1, EBF1, EBI3, ECM1, ECSIT, EDF1, EDN1, EDNRA, EEF1A2, EFEMP1, EFNA1, EFNA2, EFNA3, EFNA4, EFNA5, EGF, EGFL7, EGFR, EGLN1, EGLN3, EGR1, EGR2, EGR3, EHF, EHMT1, EIF2AK2, EIF2S1, EIF4B, EIF4E, EIF4EBP1, EIF4EBP2, ELAVL1, ELF1, ELF2, ELK1, ELOVL3, EMD, ENAH, ENG, EP300, EPAS1, EPHX2, EPOR, ERBB2, ERBB3, ERBB4, ERH, ERN1, ERN2, ESR1, ESR2, ESRRA, ETS1, ETS2, ETV1, ETV4, ETV5, EVC, EXOC8, EYA4, EZH2, EZR, F10, F11R, F2, F2R, F2RL1, F3, F7, FABP5, FADD, FAIM2, FAM3B, FANCD2, FAS, FASLG, FBXO42, FBXO44, FBXW7, FCER1G, FCGR1A, FCGR2A, FCGR2B, FDCSP, FFAR3, FGB, FGF10, FGF18, FGF2, FGF3, FGF7, FGFR1, FGFR2, FGFR4, FH, FHIT, FKBP10, FLI1, FLT3, FLT3LG, FN1, FOS, FOSL1, FOXA1, FOXA2, FOXF1, FOXM1, FOXO1, FOXO3, FOXO4, FOXP1, FOXP3, FOXQ1, FPR2, FSCN1, FUS, FXYD5, FZD4, FZD8, FZD9, GAB1, GAB2, GAB3, GABARAP, GABARAPL1, GABARAPL2, GALNT3, GALNT6, GAPDH, GAS2L3, GATA2, GATA3, GATA4, GCN1, GDF10, GDF2, GFI1, GH1, GIP, GJA1, GLI1, GLI2, GLIS2, GMNN, GNA14, GNA15, GNAI3, GNAQ, GNLY, GPAT4, GPC1, GPER1, GPLD1, GPR37, GPR4, GPS2, GPX1, GRHL2, GRN, GSK3B, GSTO1, GTF2I, HAVCR1, HBB, HBP1, HDAC11, HDAC3, HDAC4, HDAC6, HERC5, HFE, HGF, HGS, HHEX, HIF1A, HIF1AN, HLA-A, HLF, HLTF, HMG20A, HMGB1, HMGXB4, HMOX1, HNF1A, HNF4A, HNRNPA2B1, HNRNPR, HNRNPU, HOXA10, HOXA5, HOXB5, HOXD10, HOXD3, HPSE, HRAS, HRG, HSD11B1, HSF1, HSP90B1, HSPA5, HSPA6, HSPA9, HSPB2, HSPB3, HSPB6, HSPB8, HSPD1, HSPG2, HTT, HVCN1, IBSP, ICAM1, ID2, ID3, IDH1, IDO2, IFI16, IFIH1, IFIT1, IFIT1B, IFIT2, IFNA10, IFNA14, IFNA16, IFNA17, IFNA2, IFNA21, IFNA4, IFNA5, IFNA6, IFNA7, IFNA8, IFNAR1, IFNAR2, IFNB1, IFNE, IFNG, IFNGR1, IFNGR2, IFNK, IFNL1, IFNL2, IFNL3, IFNL4, IFNLR1, IFNW1, IFT57, IGBP1, IGF1, IGF2, IGFBP1, IGFBP2, IGFBP3, IGK, IKBKB, IKBKE, IKBKG, IKZF1, IKZF2, IKZF3, IL10, IL10RA, IL10RB, IL11, IL11RA, IL12A, IL12B, IL13, IL15, IL17A, IL17F, IL17RA, IL18, IL18R1, IL1A, IL1B, IL1R1, IL1RAP, IL1RN, IL2, IL21, IL22, IL22RA2, IL24, IL27, IL27RA, IL2RB, IL2RG, IL3, IL32, IL33, IL36A, IL37, IL4, IL4R, IL5, IL6, IL6R, IL6ST, IL7, ILF3, ING2, INHBA, INHBB, INSIG1, INSR, INTU, IQSEC1, IRAK1, IRAK4, IREB2, IRF1, IRF2, IRF2BP1, IRF3, IRF4, IRF5, IRF7, IRF8, IRF9, IRGM, IRS1, IRX5, IRX6, ISG15, ITGA11, ITGA4, ITGA9, ITGAM, ITGAV, ITGB1, ITGB3, ITGB6, ITPR2, JAG1, JAG2, JAK1, JAK2, JAK3, JUN, JUNB, JUND, KAT2B, KCNJ10, KCNK2, KCNK9, KCNN4, KDELR1, KDM1A, KDM2B, KDM3A, KDM5B, KDM6B, KDM7A, KHDRBS2, KIT, KITLG, KL, KLF11, KLF2, KLF4, KLF5, KLF6, KLF7, KLF8, KLKB1, KLRC3, KPNA2, KRAS, KRT14, LAMA5, LAT, LATS1, LATS2, LBP, LCK, LCN2, LCOR, LDB1, LDLR, LEP, LEPR, LGALS1, LGALS3, LGALS8, LGR4, LIF, LIMA1, LIPG, LLGL2, LMNA, LMNB1, LMO2, LOXL2, LOXL3, LPA, LPAR1, LPL, LRBA, LRPAP1, LRRC32, LRRC8E, LTA, LTBP1, LTBR, LY6E, LY6K, LY96, LYN, MAF, MAOA, MAP2K1, MAP2K3, MAP2K4, MAP2K6, MAP2K7, MAP3K1, MAP3K14, MAP3K4, MAP3K7, MAPK1, MAPK14, MAPK3, MAPK7, MAPK8, MAPK9, MAPKAP1, MAPKAPK2, MAPT, MARCHF2, MARK2, MAVS, MAZ, MBD2, MCAM, MDK, MDM2, MECOM, MED6, MEF2A, MEIS2, MEOX2, MET, METTL14, METTL3, MFAP2, MGAT1, MIA, MIF, MKNK1, MKNK2, MLC1, MLST8, MMP12, MMP14, MMP2, MMP9, MMUT, MOG, MOGAT1, MRC1, MRPL12, MRTFA, MRTFB, MS4A1, MSC, MSR1, MTOR, MUC1, MUC4, MVP, MXD1, MYADM, MYB, MYC, MYCN, MYD88, MYF6, MYOD1, N4BP1, NAALADL2, NACC1, NAMPT, NBEAL2, NBR1, NCAM1, NCEH1, NCF1, NCOA2, NCOA3, NCOR1, NDFIP1, NDRG1, NEDD9, NEIL2, NEK7, NELFB, NET1, NF2, NFAT5, NFATC1, NFATC2, NFATC3, NFE2L2, NFIX, NFKB1, NFKBIA, NFKBIB, NFKBIE, NFYA, NGF, NGFR, NGLY1, NHERF1, NKRF, NKX2-1, NKX2-3, NKX3-1, NLRC5, NLRP11, NLRP12, NLRP2, NLRX1, NME1, NMRAL1, NOD2, NODAL, NONO, NOS2, NOS3, NOSTRIN, NOTCH1, NOX4, NPC1, NPC2, NPLOC4, NPM1, NR0B2, NR1H2, NR1H3, NR1H4, NR1I2, NR3C1, NR3C2, NR4A1, NR4A2, NR5A2, NRAS, NRG1, NSD2, NSUN6, NUBP1, NUPR1, NXF3, OGA, OGT, OLR1, ONECUT1, OPA1, OPRM1, OR51E2, ORMDL3, OSCAR, OSM, OSMR, P2RY2, P2RY4, PACS2, PAEP, PAF1, PAK1, PAK4, PARP1, PARP14, PARP9, PAX3, PCBP2, PCSK9, PDCD1, PDCD4, PDE3B, PDE4B, PDE4D, PDGFB, PDIA6, PDK1, PDLIM2, PDX1, PEMT, PF4, PFKFB3, PGC, PGF, PGR, PHB2, PIAS2, PIAS4, PIEZO1, PIK3C3, PIK3CG, PIK3R1, PIK3R2, PKD1, PLA2G10, PLA2G2E, PLA2G4A, PLAAT4, PLAT, PLAU, PLAUR, PLCG1, PLCG2, PLG, PLK1, PLK2, PLK4, PLP1, PML, PMM2, PNN, PNPLA8, PNPT1, POLDIP3, POLR2M, POR, POSTN, POU2F1, POU5F1, PPARG, PPARGC1A, PPIF, PPP1R3A, PPP2CA, PPP3CA, PPP3R1, PPP4C, PRCC, PRDM1, PRDM16, PRDM5, PRDX2, PRKAA1, PRKAA2, PRKCA, PRKCB, PRKCD, PRKCE, PRKCI, PRKD1, PRKG1, PRKRA, PRL, PRNP, PROC, PROCR, PRPF4, PRR13, PRSS3, PSAT1, PSEN1, PSEN2, PSMB11, PSMB9, PSME3, PTCD1, PTEN, PTGER2, PTGER4, PTGES, PTGES2, PTGS2, PTH, PTK2, PTPA, PTPN11, PTPN6, PTPRJ, PTPRT, QKI, RAC1, RACK1, RAF1, RAG1, RAG2, RALA, RAPGEF1, RARA, RARB, RARRES2, RASGRP2, RASSF5, RB1, RB1CC1, RBBP9, RBCK1, RBM5, RBP2, RC3H1, RCE1, RDH8, REG3A, REL, RELA, RET, RETN, RETNLB, RFNG, RFX5, RGMB, RGS10, RGS2, RHO, RHOA, RHOB, RICTOR, RIGI, RIPK1, RIPK2, RNASE1, RNASE2, RNASEH2A, RNASEH2B, RNASEL, RNF11, RNF125, RNF216, RNF31, ROCK2, ROR1, RORA, RORC, RPL13A, RPL19, RPL22, RPL39, RPS19, RPS6KB1, RPS6KB2, RPSA, RPTOR, RRAS2, RUBCN, RUNX1, RUNX2, RUVBL1, RXRA, RXRB, RYR3, S100A4, S100A6, S100A8, S100A9, S1PR2, S1PR3, SAA1, SAFB, SAFB2, SAMHD1, SAMSN1, SARM1, SASH1, SATB1, SCARA3, SCARA5, SCARB1, SCGB1A1, SCNN1A, SCNN1G, SEL1L, SELP, SELPLG, SEMA4D, SENP1, SENP2, SENP3, SERPINA1, SERPINA4, SERPINB7, SERPINE1, SERPINE2, SERPINH1, SFTPA1, SFTPA2, SFTPB, SFTPC, SFTPD, SGF29, SGMS2, SGPL1, SGPP2, SH3BP2, SH3KBP1, SHARPIN, SHH, SIRPA, SIRT1, SIRT2, SKI, SKIL, SLC13A1, SLC15A4, SLC25A12, SLC39A6, SLC4A2, SLC52A1, SLC9A1, SLC9A3, SLC9A9, SLPI, SMAD1, SMAD2, SMAD3, SMAD4, SMAD5, SMAD6, SMAD7, SMARCA4, SMARCA5, SMARCB1, SMO, SMPD1, SMPD3, SMPX, SMURF2, SMYD5, SNAI2, SNAI3, SNAP91, SNCA, SNRPB, SOAT1, SOCS1, SOCS3, SOD1, SOX1, SOX11, SOX18, SOX2, SOX3, SOX7, SP1, SP110, SP3, SPDEF, SPHK1, SPHK2, SPI1, SPP1, SPRY2, SPTAN1, SPTLC2, SQSTM1, SRC, SRF, SRPK3, SSTR2, ST6GALNAC1, STAM, STAT1, STAT2, STAT3, STAT4, STAT5A, STAT5B, STAT6, STING1, STK11, STK3, STK4, STK40, STRN, STX3, STXBP3, SUMO1, SUMO2, SUMO3, SUV39H2, SYK, SYVN1, TAB1, TAC1, TAF4, TAP1, TAPBP, TARDBP, TASL, TBK1, TBL1XR1, TBX2, TBX3, TBXA2R, TCF21, TCF3, TCF4, TCF7L2, TCIM, TCL1A, TEAD1, TEAD2, TEAD3, TEAD4, TERT, TET2, TF, TFAP2A, TFAP2C, TFEB, TFPI2, TFRC, TGFA, TGFB1, TGFB2, TGFB3, TGFBI, TGFBR1, TGFBR2, TGFBR3, TGM2, THBS1, THBS2, THBS4, THPO, THRA, THY1, TICAM1, TICAM2, TIFA, TIMP1, TIMP3, TIRAP, TJP1, TLR2, TLR3, TLR4, TLR5, TLR7, TLR9, TMEM123, TMEM79, TNC, TNF, TNFAIP2, TNFAIP3, TNFRSF12A, TNFRSF17, TNFRSF1A, TNFRSF1B, TNFRSF6B, TNFRSF8, TNFSF10, TNFSF11, TNFSF12, TNFSF13B, TNFSF14, TNFSF15, TNFSF9, TNIP1, TNK1, TONSL, TOR1A, TP53, TP63, TP73, TRADD, TRAF2, TRAF3, TRAF3IP2, TRAF3IP3, TRAF6, TREM1, TREX1, TRIM14, TRIM21, TRIM24, TRIM38, TRIM5, TRIM50, TRIM58, TRIM8, TRPV4, TSC1, TSC2, TSC22D3, TSLP, TSPO, TTF1, TWIST1, TXNDC5, TYK2, TYROBP, UBA7, UBAP1, UBE2I, UBE2L6, UCHL1, UCP1, UFD1, ULBP1, UPF1, UPF2, USF2, USP18, USP20, USP22, UXT, VCAN, VCP, VDR, VEGFA, VGLL3, VHL, VIM, VIP, VIPAS39, VIPR1, VPS33B, VTN, WASF3, WFDC1, WNK3, WNT1, WNT5A, WNT7A, WT1, WWTR1, XBP1, XCL1, XDH, XIAP, XRCC6, YAP1, YOD1, YY1, ZAP70, ZBED2, ZBP1, ZBTB1, ZBTB10, ZBTB16, ZC3H12C, ZC3H14, ZEB1, ZEB2, ZFP36, ZFYVE16, ZIC5, ZMIZ1, ZMPSTE24, ZMYND10, ZNF106, ZNF395, ZNF598, ZNF606, ZSCAN1
